Paper: PMC8810657
Gene lists read by software from the paper's tables and supplementary files (Rummagene). Names were converted to human gene symbols, whatever the organism studied; row order is not kept.

Column: zookeys-1084-001-s001.docx-3-Unnamed_8
Caption: Seas, including the Yellow Sea, East China Sea, and South China Sea in October 20**1**  Table S1–S4, Figure S1, S2
Genes (12): MT-ND2, MT-CO3, MT-ND4L, MT-ND4, MT-ND6, MT-ATP6, MT-ND1, MT-ND5, MT-ND3, MT-CO2, MT-ATP8, MT-CO1
